Paper: PMC11015535
Source: Rummagene, which extracts columns of genes from supplementary tables. Genes are given as human symbols even where the study used another organism, and not in the table's order.

Column: VMS3-10-e1440.nxml-TABLE_1-Combinations; VMS3-10-e1440.nxml-TABLE_8-Group_number
Genes (5): C2, C3, C4A, C5, C6
